Paper: PMC4905024
Gene lists read by software from the paper's tables and supplementary files (Rummagene). Names were converted to human gene symbols, whatever the organism studied; row order is not kept.

Column: kmco-01-03-963429.nxml--Helicase
Caption: genetic information in yeast and a variety of defects in mice, including mammary adenocarcinomas (**Table 1**)  Helicase-linked diseasesMcm2–7 (Mcm4Chaos3)T-antigenE1TwinkleBLMWRNRECQ4PIF1FANCJFANCMCHLR1/DDX11RTEL1XPBXPD
Genes (9): BLM, FANCM, RECQL4, BRIP1, ERCC2, RTEL1, PIF1, WRN, ERCC3
